Paper: PMC5882895
Gene lists read by software from the paper's tables and supplementary files (Rummagene). Names were converted to human gene symbols, whatever the organism studied; row order is not kept.

Column: 41598_2018_23861_MOESM4_ESM.xls-Gene_mapped-Unnamed_2
Caption: After excluding **2**  Supplemental Table 2
Genes (727): PYGM, MAP4K4, ACSL5, GPAT3, CA9, SMPD4, SLC27A1, HNMT, NR2F2, TMEM144, MCCC1, MYC, GPSM2, CLDN2, CIDEA, RCAN1, MS4A2, FCER1A, LRRC20, FYN, CPT1C, IGF1R, UBE2F, METTL17, MFSD6L, TPST1, RMI2, IFIT2, OAF, SCAMP5, KIF1B, FAAP24, ADPGK, DMAP1, WNK4, PGF, RAMP2, CXCL14, FBXO7, THOC2, AKAP12, NOTCH4, PPAN, GPATCH4, S1PR3, DGUOK, CBL, HSPA4L, WDR81, FAABTP, SRSF11, GSS, LETM1, SHE, ARHGDIB, SAMD8, PEX3, KDR, TCEA3, TJP2, SLC25A20, LYRM4, MRPS23, FUCA1, VASH1, PPIG, PUS1, RBL1, DTX4, LGI4, LRPPRC, FAIM, ABI3, RPS19BP1, UBE2T, BMPR1B, GLYR1, PODNL1, PLAU, SKP2, PTHLH, SORBS2, SLC2A1, LRRFIP1, CYYR1, ALDOB, CD247, SLC13A4, LGR4, PTPRR, PTPRG, PHLDA2, STEAP4, COL6A1, CERCAM, NR2C1, ZNF674, ACSL1, FGF18, MTCH2, MAT2A, OSBPL8, KLRK1, ID1, TMTC4, GLDN, STAMBP, ZFP1, FOS, SLC2A3, NOCT, KCTD8, TRRAP, HYAL1, ELOA, MAFF, KHK, ZER1, PLSCR1, SPRED1, HILPDA, IVL, MTSS1, ANKS3, ODF2L, LFNG, PITRM1, GADD45A, HRG, TBC1D32, RGS2, NNT, WDR26, XPO7, ANPEP, CNOT9, CEP70, TMEM45A, EGLN1, DNAJC21, MSL1, RAB32, TOR1A, NMI, WWP1, IGSF1, AHCTF1, METAP1, GLUL, NR1I2, ARID2, SNRPF, METTL21A, PCOLCE, DTX3L, ADAMTS3, INTS6, INTS10, RRS1, BAG3, IL10, STBD1, SMOX, QPCTL, ANKRD37, SOCS6, GPX6, FAS, BNC1, IKBKG, RBFA, COG8, TBC1D8, PARP9, SNAI1, TCF21, VLDLR, ANKRD46, PTP4A2, NASP, CP, CRNKL1, PLLP, KLF1, TCAP, PKIG, RNLS, METRNL, URM1, NCOA7, LRIG3, FBXW4, TBPL1, AMOT, NDUFAF6, LAMC2, AREL1, CRY2, DENND4B, LGMN, TFDP1, EXO1, ADM5, PIPOX, PPP6R2, KLF11, EEF1E1, SRGAP1, AK3, DPF2, MACF1, VSTM4, ZNF395, MXD4, FBXO9, NRCAM, GRHL2, KRT19, CRADD, PPRC1, B3GALNT1, F2, OAZ2, MCUR1, GYS1, DICER1, WDR93, PEX12, NR4A3, ANKRD10, SLC66A1, IFIT3, SMIM11, TYMS, DROSHA, COA7, CDC27, EHF, FCGR1A, NIP7, NCAPG, L3MBTL3, CALML4, HLCS, GTF2F2, TOP2A, AP1M1, ZNF630, AKIP1, NANP, AKAP9, DESI2, CDC42EP5, TSTD2, OXT, DLX2, ANXA5, TAMM41, PIGP, TRAPPC13, DYNC2LI1, PFKFB3, MAP3K9, SLC19A2, TRAPPC12, ENOPH1, SRSF6, EML4, TMEM248, PGM3, PCSK2, PSD3, HELLS, SPTLC2, HSPA4, ADAR, TRIM3, TPCN2, EMB, MTF2, TRIP6, ZDHHC14, IRF2BP1, RHPN2, SLC11A2, GHRHR, PRELID2, WIPF2, ZAN, LEO1, NMRAL1, CELF2, CYP19A1, PRKCZ, MRI1, AAK1, CADM1, SLC3A2, HBEGF, GAS1, CACYBP, GPAM, NGB, SLC35D2, PPP1R3B, GLT8D1, RRM2B, ACSM3, EIF4G1, HOXD8, HSPH1, ATRN, PNPLA3, NFIA, ITIH3, INTS7, ANKRD44, FBXL20, ZBTB7A, WBP2, MAB21L3, CRYZL1, FCRL5, TLCD3A, LRRC51, SESN2, ACSBG1, DNAJC3, SLPI, RETREG2, OSBPL10, DPT, NSMCE4A, STARD8, EWSR1, WAS, NUP54, ZCCHC10, TNFRSF17, CCT6A, ZNHIT6, LMCD1, RET, DNAJB9, DMBT1, GLRX, CALHM6, IFI16, TMEM165, PRSS12, E2F3, TPP1, CSRP2, HYAL2, HTR1D, POU1F1, CADM2, CAST, GGA2, R3HDM4, RNF40, WDR74, S100PBP, NAA40, RRAGC, GPR39, USP37, MAP10, SLC37A4, TMEM39A, PHACTR1, PPP1R7, RIPOR2, AMBP, ACTL6A, ARL4C, HR, TTC9, DEGS2, ITGB8, SARAF, PPP1R13L, SF3B1, CDH5, ENPP1, CYGB, PIK3R2, SDCBP2, BRF2, CCDC3, GTF3C6, STAR, FADS1, MEF2C, SLC6A3, ALOX15, CYFIP2, IRAK1BP1, LRP1, APOA4, TSHZ2, RASSF1, DLAT, MINDY3, TNFSF13, MAMDC2, AQP11, NEK2, PACSIN2, AIFM2, SLC1A1, LEP, WDR70, MYBPC1, TMCC3, SLCO2B1, NPC2, SERPINB11, COL6A3, TOB1, PEG3, FAM162B, MGMT, TRH, GAS7, S100B, FXYD4, RALGDS, FXYD6, MED15, TIA1, NUDT5, DECR1, ERO1A, TBL3, YLPM1, PHYHD1, DCP1A, EDEM1, NSFL1C, ADAM19, TSPAN17, CCL21, ZMAT3, AMD1, MCAT, CLEC14A, NCK2, TAC4, GPATCH2, PDE4DIP, HCFC2, SNAPC5, ITGA2, MSL3, CPN1, IFNG, LPAR3, HEATR5A, DDIT4, CDH3, IGF1, DUSP1, MOAP1, VWDE, DDX42, ARL4A, TEX2, EIF2S1, CLK3, PIGC, IFI35, PECAM1, NOP16, MRPS33, EIF4EBP1, NT5DC1, MYCBP, ZFX, HTRA3, A1CF, POLD2, MON1A, HDAC4, GINS4, ANK3, S1PR5, RGS12, ACAT2, ENSA, CEP44, NFIL3, MXRA5, HEATR1, CSTF1, IFITM3, CFAP144, MTHFD1, PCSK1, CDS2, WIPI1, PATL1, NDUFA5, IFT122, WLS, TMEM86A, ITGA8, PRMT9, PHF12, ISOC1, VEGFA, CNP, DKC1, FAM151A, MAT2B, TSPAN9, HBB, NMB, DNAJC15, PIK3C2B, BHLHE40, ALB, PALLD, CD93, PLOD1, GNA11, SSB, TIPIN, BNIP3, PLEKHA8, MRPL32, DNAJC7, ELAPOR1, GSE1, ALKBH5, CYP1A1, CAPG, STIM1, WDR46, SHISAL1, DNMT1, NOL6, RPS25, PARP11, TARBP1, PHLDB2, ATP1B3, NALF2, PHOSPHO2, PFKP, SLC66A2, TRPT1, SLC16A3, JPT1, BTG2, AMER3, POLR1D, ADPRS, FASN, MECR, OVOL3, INIP, FLT1, RNF128, TIGD2, PWP2, EYA3, CLN6, KCTD11, GAPDH, ART3, RRAGD, CCP110, ZFYVE1, TMX4, QSOX1, FPGT, ATF6B, BCLAF1, SPHK1, SLC25A14, LPCAT3, NUP85, DBNDD1, ENTPD5, FAM107B, TRUB2, PABIR1, PAPOLA, CD2, NAGPA, RESF1, RCAN3, CAMK2N2, ROCK2, FLRT2, FAM171B, CDA, SLC26A3, PLBD2, ZNF32, RBM25, PHRF1, ITGA6, ABHD5, MAF, GJA4, COMTD1, LHB, HRH1, SS18, MSC, VRK1, RUNDC3A, ID4, FAF2, ZNF692, FBXO41, NFYC, PENK, INHA, LUZP1, PNKP, SIMC1, MYF6, TAC1, NELFA, TNFSF10, CDK5R1, ENC1, VGLL3, TP53RK, ARSA, DRAM2, IRF6, NFIB, PNMA1, KATNAL1, NSD1, ADM, GCLM, FGG, ZNF382, MTAP, PIP4K2A, DIO2, LPGAT1, PCP4L1, TCF19, UBTF, DHRS1, ENO2, MEF2A, METTL5, PBRM1, COMMD9, CXCL12, ANTXR2, ZFP36, BUB3, LPCAT1, CCL24, NAA50, LTB, EMILIN1, SOCS1, ABCB11, CYTH2, MID1, CWC22, LTN1, PXK, ATP2B2, SCARA5, SOCS4, CEBPA, SLC35F2, SESN1, EBNA1BP2, BBIP1, WWP2, ZNF280D, SCAMP3, CD3E, HOXA1, ASB13, TMEM201, SAR1B, LPAR6, TTLL12, FADS6, LRRC8C, STARD10, KIF3A, PTPRK, CXADR, IDE, PTOV1, CDC23, HOXD3, SLC38A9, SMC4, RXRA, SH2B2, CCNA2, ABHD17C, EXOSC2, NOLC1, SLC25A22, FAM193B, POLR3A, ABHD6, NPHS2, KCNE3, MAN1A1, CXCL13, ATAD2B, RASA1, WDR33, SYCP3, ZNF322, MYOD1, TOR1AIP2, TXNDC15, NAT9, ADGRA3, MYO19

Column: 41598_2018_23861_MOESM4_ESM.xls-Gene_mapped-Unnamed_4; 41598_2018_23861_MOESM3_ESM.xls-Sheet0-Unnamed_4
Caption: After excluding **2**  Supplemental Table 2
Genes (724): ABHD5, VWDE, RBL1, TMEM86A, LRRC20, CLN6, BHLHE40, RBM25, FAF2, TSTD2, IRF6, CYTH2, PRELID2, SRGAP1, GSE1, DUSP1, NSD1, GCLM, SHISAL1, AMOT, HYAL2, PNKP, PFKP, KLF11, CLK3, ZBTB7A, NOL6, GPAM, RALGDS, INIP, PUS1, ADAM19, KIF3A, RETREG2, PEG3, UBE2T, EXOSC2, PHRF1, ANKRD44, WDR46, HYAL1, SLC16A3, ABHD17C, PECAM1, CALML4, WLS, ADM, TCF19, ZNF630, SMPD4, STBD1, SESN2, TEX2, ZFP36, KIF1B, NPC2, FLT1, MEF2C, TTC9, DENND4B, SHE, AIFM2, SARAF, ZFP1, WDR74, CD3E, GAPDH, SMOX, EIF4EBP1, DHRS1, RRAGD, UBE2F, RASA1, SPRED1, ZNF395, MYOD1, ATRN, SLC27A1, ITGB8, LPCAT3, NELFA, HELLS, TNFRSF17, GADD45A, RRM2B, PACSIN2, SPTLC2, ENPP1, TPP1, PTPRG, IGF1, ALDOB, ISOC1, FBXW4, ERO1A, ALKBH5, GGA2, ARID2, IL10, WIPF2, IFI16, ENTPD5, TRRAP, IVL, SCAMP5, HTRA3, ATF6B, ABHD6, HSPH1, PCOLCE, LPAR6, ZMAT3, DCP1A, ADAMTS3, ITGA2, ALB, COG8, SORBS2, PGM3, PARP9, FXYD6, TBC1D8, MED15, RCAN1, MTCH2, NDUFA5, MCCC1, GNA11, ATAD2B, TRUB2, VLDLR, PLAU, FASN, ZAN, CYP1A1, ANK3, F2, NANP, NNT, WWP1, MFSD6L, DMBT1, CXCL14, CSRP2, TRIP6, PEX12, TNFSF13, MRPS23, DROSHA, TOB1, PPP1R3B, POLD2, CCL24, PAPOLA, RET, RNLS, ADAR, TXNDC15, CEP44, RASSF1, SESN1, UBTF, HCFC2, SLC13A4, MAT2A, HSPA4L, ZNF692, LMCD1, PIK3C2B, EIF2S1, CXADR, NOP16, SLC66A1, GRHL2, DNAJC7, IRF2BP1, DNAJB9, HRG, DMAP1, LUZP1, GLT8D1, CALHM6, SLC66A2, MAFF, AAK1, NR2F2, LPAR3, RPS25, MEF2A, SLC2A3, OXT, BNC1, PCSK2, BTG2, ENOPH1, MAP4K4, ZDHHC14, BNIP3, ZFX, PABIR1, NOLC1, RMI2, SCARA5, GSS, MYO19, ANTXR2, WDR93, PRMT9, CD93, POU1F1, MAMDC2, NSMCE4A, FAM107B, PHLDB2, PIP4K2A, EEF1E1, ART3, NFIB, MACF1, PLSCR1, CWC22, CADM2, ITGA8, NFIL3, GLUL, MYCBP, MAP10, RGS12, SRSF6, FPGT, MYC, GHRHR, HSPA4, SPHK1, LETM1, HTR1D, TMEM45A, CERCAM, NAA50, MAN1A1, ACSL5, RGS2, URM1, FAIM, PENK, TMX4, INTS10, LRP1, FAM193B, TAC4, STAMBP, CDS2, DNAJC15, OSBPL10, OVOL3, ARHGDIB, DGUOK, NALF2, TIGD2, S1PR3, MYBPC1, VEGFA, ARL4C, EXO1, PYGM, NOTCH4, AQP11, ARSA, DNMT1, AK3, SS18, PARP11, MCAT, KDR, RCAN3, DNAJC3, ODF2L, CCP110, FCER1A, RXRA, INTS7, NASP, IRAK1BP1, PHACTR1, BUB3, ANKS3, OAF, PCSK1, METTL5, LYRM4, TAMM41, BCLAF1, ID4, TARBP1, STEAP4, SERPINB11, TNFSF10, THOC2, CDH3, GTF3C6, SLC25A20, NFYC, STARD8, HEATR5A, STAR, AP1M1, DKC1, TCAP, KCTD8, LAMC2, MINDY3, SDCBP2, NCK2, GPX6, IFNG, PPIG, LTN1, IFT122, PTOV1, TCF21, PTPRK, CPN1, PPAN, TMEM39A, MRPS33, GTF2F2, TJP2, LGMN, ELAPOR1, CAPG, MTAP, HOXD3, AKAP9, METRNL, FBXO41, CCNA2, PHOSPHO2, CXCL12, NUDT5, NAGPA, METTL17, FOS, TMEM144, TBC1D32, MRPL32, TLCD3A, ZNF674, BAG3, ACSM3, NUP85, TYMS, PIPOX, SLC35D2, MID1, NMI, CRADD, POLR3A, ACSBG1, CRNKL1, RBFA, MXRA5, COL6A3, CDC23, AHCTF1, NIP7, ANXA5, EHF, L3MBTL3, IGF1R, MOAP1, PHLDA2, IGSF1, NAT9, OSBPL8, MON1A, TPCN2, FXYD4, ADPRS, LTB, CDC42EP5, CPT1C, ATP1B3, NSFL1C, CYGB, PXK, PLLP, AKAP12, DESI2, CLDN2, LRRC8C, CYFIP2, POLR1D, FBXO7, CADM1, FLRT2, STARD10, LFNG, ENC1, SMC4, ANKRD46, NMRAL1, CACYBP, LGR4, TRAPPC12, HBB, TIPIN, MGMT, CIDEA, TFDP1, SLPI, CDA, FGG, FGF18, GPATCH4, CSTF1, SLC38A9, PDE4DIP, ANPEP, WWP2, AMBP, PPRC1, KHK, PEX3, FCRL5, GLYR1, LPGAT1, MAF, SLC6A3, VRK1, FCGR1A, BMPR1B, DRAM2, GYS1, PKIG, BRF2, MRI1, DDX42, SIMC1, COMTD1, ANKRD10, MSL3, FBXO9, WDR26, WNK4, SF3B1, MS4A2, SH2B2, CAMK2N2, EDEM1, COL6A1, SYCP3, CRYZL1, GPSM2, EIF4G1, RNF40, IDE, LRPPRC, ZNF382, GLRX, DYNC2LI1, SOCS4, ENO2, NR1I2, TP53RK, WDR33, IFITM3, SLC2A1, RHPN2, ZCCHC10, S100PBP, ADGRA3, SCAMP3, ZNHIT6, GJA4, HOXA1, WDR70, FAM171B, ARL4A, SLC35F2, GAS7, E2F3, RAMP2, RESF1, SLC19A2, NAA40, EYA3, SLC1A1, HLCS, EBNA1BP2, IFIT2, NGB, SAMD8, QPCTL, PALLD, TTLL12, ZNF32, TOR1A, KRT19, GPR39, PTHLH, RAB32, ENSA, SOCS6, SNAI1, WBP2, DECR1, SLCO2B1, NMB, METTL21A, GPAT3, PFKFB3, NR2C1, TRIM3, AREL1, OAZ2, TMEM248, IKBKG, PLOD1, FAS, SLC37A4, DBNDD1, RPS19BP1, YLPM1, WIPI1, NPHS2, USP37, MAB21L3, SAR1B, INTS6, ELOA, TRH, ZER1, SOCS1, KCTD11, HRH1, MSC, TPST1, B3GALNT1, CAST, VASH1, TMTC4, TBL3, TBPL1, RRAGC, ASB13, JPT1, DDIT4, PPP1R13L, ACSL1, TSPAN17, S100B, PNMA1, ADPGK, PTPRR, AKIP1, NCAPG, ABCB11, PHYHD1, SRSF11, MYF6, COA7, LRIG3, CD247, A1CF, ZFYVE1, ALOX15, METAP1, DLAT, CYP19A1, MXD4, MAP3K9, SLC26A3, CEBPA, PTP4A2, HR, MSL1, NFIA, HNMT, RIPOR2, PODNL1, FADS6, STIM1, GINS4, KLF1, PBRM1, DPT, ABI3, CP, LRRFIP1, EML4, PITRM1, PGF, HEATR1, TSPAN9, TMCC3, ADM5, HDAC4, GPATCH2, COMMD9, PSD3, PATL1, PLBD2, ATP2B2, SSB, HOXD8, FAM151A, TMEM201, MAT2B, KATNAL1, WDR81, PHF12, SLC3A2, FUCA1, VSTM4, LEP, S1PR5, MECR, CD2, TRAPPC13, NUP54, CCT6A, SKP2, CDC27, MTF2, ACAT2, SNRPF, INHA, NEK2, ACTL6A, XPO7, DTX3L, FYN, PIK3R2, AMD1, APOA4, ZNF280D, IFI35, PIGP, QSOX1, FBXL20, PPP6R2, TOR1AIP2, CYYR1, DICER1, TRPT1, DNAJC21, WAS, CNOT9, CFAP144, SLC25A14, GLDN, PIGC, NCOA7, TCEA3, ITIH3, CCDC3, PCP4L1, HILPDA, EGLN1, EWSR1, FAM162B, EMILIN1, MTHFD1, TMEM165, HBEGF, CRY2, ANKRD37, SLC25A22, BBIP1, EMB, CNP, NOCT, MCUR1, DPF2, LRTOMT, NDUFAF6, RRS1, PRKCZ, DTX4, RNF128, TAC1, IFIT3, PRSS12, SMIM11, PLEKHA8, PNPLA3, CDK5R1, ROCK2, TOP2A, ITGA6, ZNF322, SLC11A2, KCNE3, NRCAM, GAS1, FAAP24, VGLL3, CDH5, SNAPC5, FADS1, CELF2, CBL, MTSS1, FAABTP, NT5DC1, CCL21, RUNDC3A, TIA1, LHB, CLEC14A, CXCL13, NR4A3, R3HDM4, DIO2, LPCAT1, LGI4, DLX2, TSHZ2, AMER3, CEP70, DEGS2, PPP1R7, CA9, LEO1

Column: 41598_2018_Article_23861.nxml--Gene_symbol
Caption: biological functions, 784 genes (Supplemental Table 2) were mapped in our pathway analysis to **1**  Expression changes of key genes and their pathways after exposure to pigment as indicated by pathway analysisLPAR3PGFPIK3R2ALBWASCDH5KDRFLT1ITGB8CXCL12IGF1-RPIK3C2BLPAR6IGF-1FYNROCK2CDH3PKC-ZITGA6ITGA2VEGFADNAJC3DNAJB9CLDN2
Genes (21): PIK3R2, WAS, PGF, CDH5, ITGB8, FYN, ITGA6, LPAR3, DNAJB9, CDH3, VEGFA, DNAJC3, ITGA2, FLT1, ALB, CLDN2, PIK3C2B, LPAR6, CXCL12, KDR, ROCK2

Column: 41598_2018_23861_MOESM3_ESM.xls-Sheet0-Unnamed_2
Caption: each group were submitted for analysis using a gene expression microarray. A total of 24,**1**  Supplemental Table 1
Genes (728): IFIT2, TP53RK, ZNF692, SLC35F2, KHK, HCFC2, KCNE3, TMEM201, CYP1A1, NDUFAF6, NR1I2, PUS1, LMCD1, WDR46, MXRA5, FCRL5, CALML4, MID1, EIF2S1, METAP1, NR4A3, LRRC51, HELLS, S100PBP, SCAMP3, PCSK2, LRRC20, PSD3, PCP4L1, NMRAL1, SSB, TBC1D32, FUCA1, MSC, MCAT, LAMC2, PTPRR, RRM2B, HSPA4L, XPO7, TRIP6, ZNF674, GPATCH4, SRGAP1, NIP7, VWDE, RNF40, NRCAM, BUB3, PHLDB2, MTCH2, ADPGK, TTC9, IRAK1BP1, MRPS23, TRPT1, ANKRD46, GPATCH2, CADM1, VRK1, HOXD8, FGG, MYBPC1, CDC27, METRNL, GPAM, ALB, KATNAL1, FAF2, ATRN, WNK4, ZNHIT6, ATP1B3, BAG3, CNOT9, MXD4, MTHFD1, RUNDC3A, ABHD17C, PPP1R13L, MRPS33, RMI2, ACSBG1, RAB32, CLN6, SNAPC5, IL10, ALKBH5, MECR, WDR93, CD247, SLC25A20, MSL1, GYS1, TMEM45A, AK3, ALDOB, DYNC2LI1, CPN1, LEP, SLC25A22, CSRP2, CEP44, SPHK1, BNIP3, IRF2BP1, TSPAN17, NOCT, HYAL1, LTN1, FCGR1A, ENO2, TBPL1, PRSS12, TXNDC15, CDH3, CRYZL1, ANKS3, CYFIP2, GAS7, MRI1, AMD1, TRH, RASA1, TYMS, F2, SLC27A1, TTLL12, BHLHE40, ZFP1, AP1M1, RPS19BP1, STARD8, MEF2A, ID1, GCLM, HSPH1, GLYR1, A1CF, NR2C1, SLC2A1, NFYC, FAM193B, GAS1, PHLDA2, SLC35D2, RASSF1, NOP16, NFIB, TCEA3, ZNF32, ABI3, TFDP1, HRG, MAN1A1, GLT8D1, CCL21, SLPI, ITGA8, ZNF395, WDR33, MAT2A, QSOX1, DUSP1, USP37, ZAN, TOB1, EIF4EBP1, PNKP, AMBP, PARP11, FASN, NAT9, GPX6, ADM5, MCUR1, IVL, CYYR1, CPT1C, MYOD1, GNA11, ARL4C, HYAL2, UBE2T, GLRX, LRP1, PALLD, ANPEP, ELAPOR1, MFSD6L, PTOV1, B3GALNT1, CXADR, TARBP1, CXCL12, CYP19A1, PHOSPHO2, FYN, EMB, CRNKL1, PCSK1, DNMT1, CYGB, TOP2A, TNFSF13, SRSF11, OXT, PLLP, HILPDA, INIP, DESI2, ALOX15, IFI35, TMEM39A, KIF1B, LGI4, ACAT2, DDIT4, EIF4G1, SRSF6, STAMBP, FLRT2, DIO2, ABHD5, LPAR3, SCARA5, TNFSF10, RCAN3, STEAP4, PAPOLA, SORBS2, S1PR5, RGS12, FBXL20, KRT19, CLDN2, PPP1R7, CDC23, DEGS2, FBXO7, DHRS1, EMILIN1, SKP2, TNFRSF17, PTPRG, WBP2, STAR, AHCTF1, GAPDH, NFIL3, MCCC1, IRF6, TIPIN, CEBPA, TRRAP, MON1A, DECR1, WDR74, PITRM1, CCL24, PPAN, VSTM4, JPT1, CRY2, PARP9, DMAP1, PNPLA3, MAMDC2, RCAN1, FBXW4, PPP1R3B, NCAPG, PRMT9, RETREG2, CIDEA, ZFX, GSE1, RPS25, HLCS, HTRA3, WDR26, METTL21A, IFIT3, RBM25, CDK5R1, BBIP1, LGR4, TCF21, VEGFA, NNT, GTF2F2, FPGT, PECAM1, SOCS6, NPHS2, MTSS1, KDR, CAPG, AKIP1, CWC22, PXK, ARSA, EML4, SF3B1, ZER1, RESF1, PKIG, FBXO9, RBFA, PGF, TMEM165, ACSM3, SLC16A3, MTAP, DLAT, SMIM11, SMC4, PIP4K2A, ATF6B, GPAT3, ZNF322, AAK1, ADAR, LETM1, BNC1, NUDT5, EYA3, COMMD9, COMTD1, COG8, ITGB8, MTF2, TEX2, VGLL3, STBD1, S1PR3, MAF, PIGP, OAF, PIGC, CYTH2, CA9, TCF19, FAIM, SLC11A2, OAZ2, OSBPL10, PEG3, TMEM144, POU1F1, WWP2, NOTCH4, ANKRD44, DNAJC3, GSS, PIK3C2B, TPP1, ADAM19, OSBPL8, NSD1, ROCK2, ZDHHC14, MAP4K4, NALF2, EGLN1, HTR1D, SERPINB11, KLRK1, SESN2, L3MBTL3, HSPA4, NFIA, NCK2, FXYD4, URM1, FXYD6, NASP, NAA40, DRAM2, DPT, SLC25A14, FLT1, ANKRD10, ABCB11, AKAP12, MGMT, SLC1A1, FAM171B, CCDC3, SLC3A2, VLDLR, ODF2L, SNRPF, CERCAM, TMEM248, NOL6, SHISAL1, IDE, HOXD3, ARID2, TMCC3, BRF2, METTL5, RGS2, PLSCR1, TIA1, CXCL13, ANK3, AREL1, DLX2, TAC1, POLR1D, SLC13A4, TRIM3, ACSL1, SOCS4, RXRA, EBNA1BP2, INTS10, ATAD2B, NMB, FAABTP, LFNG, PBRM1, PEX3, FGF18, AIFM2, R3HDM4, MINDY3, LRRFIP1, LTB, TBC1D8, ZCCHC10, TCAP, RAMP2, PNMA1, IFI16, POLD2, MAP3K9, CD2, CELF2, STARD10, SIMC1, HDAC4, AKAP9, ANKRD37, ID4, MAP10, IFT122, TSHZ2, NSFL1C, CACYBP, PIK3R2, SMOX, RNF128, MS4A2, HOXA1, YLPM1, ARL4A, GLDN, CDS2, SLC37A4, MAT2B, MYC, LEO1, CDA, SESN1, RHPN2, ARHGDIB, TRAPPC13, SLC66A1, WWP1, TJP2, NR2F2, WLS, IFITM3, NDUFA5, PPIG, CRADD, NMI, PFKP, CBL, TOR1AIP2, SAR1B, TAC4, ACSL5, ZMAT3, ELOA, KLF1, RRAGC, SLC19A2, RRAGD, DROSHA, DICER1, PCOLCE, ADGRA3, CAST, NEK2, WIPF2, GINS4, LPAR6, DKC1, SARAF, MSL3, IGSF1, SOCS1, ANXA5, KLF11, LRPPRC, HEATR5A, EDEM1, SLC6A3, DTX3L, DNAJC15, ADM, E2F3, DDX42, TOR1A, PLEKHA8, NAGPA, INTS6, TRUB2, PABIR1, MYF6, MYO19, COA7, SHE, PHACTR1, ATP2B2, CLEC14A, MRPL32, THOC2, GRHL2, IFI27, DNAJB9, TMX4, TMEM86A, RALGDS, TMTC4, HEATR1, SAMD8, DNAJC7, SLC26A3, COL6A1, TPCN2, CLK3, UBTF, GADD45A, DMBT1, TRAPPC12, PATL1, GHRHR, ZNF280D, DPF2, HRH1, WIPI1, NELFA, SLC66A2, EWSR1, ZBTB7A, FADS1, EXOSC2, EHF, ZNF630, CCP110, ASB13, SLC2A3, IGF1, AQP11, LGMN, RIPOR2, EEF1E1, MACF1, INHA, NUP54, KCTD8, HR, PACSIN2, DTX4, ITIH3, FAM151A, OVOL3, MAFF, ISOC1, TLCD3A, ANTXR2, NPC2, BCLAF1, WDR81, ITGA6, PLOD1, SPRED1, PWP2, INTS7, TSPAN9, DCP1A, ENTPD5, LPCAT1, PRELID2, STIM1, FBXO41, DBNDD1, MAB21L3, LPCAT3, NANP, ITGA2, POLR3A, FAM162B, SLCO2B1, PTPRK, S100B, FAM107B, PHF12, RRS1, ENC1, TBL3, QPCTL, COL6A3, PFKFB3, ERO1A, CAMK2N2, PYGM, FOS, PPP6R2, MED15, PENK, CEP70, SDCBP2, CD93, DENND4B, CXCL14, HBB, CADM2, ENSA, WAS, PEX12, MEF2C, PTP4A2, UBE2F, LPGAT1, RBL1, SYCP3, GJA4, PTHLH, FCER1A, ZFP36, APOA4, GPSM2, CDC42EP5, SPTLC2, CCT6A, ZNF382, RNLS, PLAU, SNAI1, FAAP24, SS18, HBEGF, LRRC8C, GGA2, IGF1R, PPRC1, METTL17, LHB, NUP85, ADPRS, AMER3, NGB, ACTL6A, NT5DC1, ZFYVE1, BMPR1B, LYRM4, RET, TIGD2, DNAJC21, ADAMTS3, DGUOK, AMOT, IFNG, CCNA2, GLUL, PRKCZ, TSTD2, NAA50, ENPP1, PLBD2, CNP, ABHD6, CP, TPST1, HNMT, FAS, NCOA7, KCTD11, CDH5, PHYHD1, BTG2, MYCBP, FADS6, ART3, CALHM6, EXO1, SH2B2, PIPOX, VASH1, NSMCE4A, GPR39, SCAMP5, GTF3C6, ENOPH1, MOAP1, TAMM41, PDE4DIP, CSTF1, WDR70, PHRF1, NOLC1, SMPD4, CFAP144, KIF3A, PODNL1, IKBKG, PGM3, CD3E, SLC38A9, LUZP1, LRIG3
